Paper: PMC11245728
Gene lists read by software from the paper's tables and supplementary files (Rummagene). Names were converted to human gene symbols, whatever the organism studied; row order is not kept.

Column: jamanetwopen-e2421903.nxml-Table_2-Gene; jamanetwopen-e2421903-s001.pdf-4-Gene
Genes (19): ADRB1, CHRM3, CXCL8, FOS, FOSL2, GRK2, HTR3C, HTR3D, HTR4, HTR6, IFI44L, IFIT2, IFIT5, IGLL1, IL1B, IRF8, MX2, OAS3, PTGS1

Column: jamanetwopen-e2421903-s001.pdf-2-Unnamed_2
Genes (14): ADRB1, CHRM3, CXCL8, GRK2, HTR3C, HTR4, HTR6, IFI44L, IFIT2, IGLL1, IL1B, MX2, OAS3, PTGS1
